Source: Rummagene, which extracts columns of genes from supplementary tables. Genes are given as human symbols even where the study used another organism, and not in the table's order.

Genes (5): EGFR TP53 TET2 NOTCH3 HDAC9
Column: trd-2024-0087.nxml-Table_1-Gene

Paper: PMC11704730
